Paper: PMC5527454
Source: Rummagene, which extracts columns of genes from supplementary tables. Genes are given as human symbols even where the study used another organism, and not in the table's order.

Column: MOL2-11-220-s006.docx-2-Marker
Caption: Table S1. An average expression of Ki67 used for subtype estimation and the cutoff of KI67 positivity was assigned in accordance with the currently accepted criteria (Esposito et al., 2015) and intrinsic subtypes were assigned as shown in the table, where the luminal B subtype was divided in two according to HER2‐status. Table S2. An overview of the samples included in the microRNA profiling. Table S3. Antibodies used in this study. Table S4. Spearman Rank Correlation identified microRNAs correlated between TIF, NIF, Serum and tumor. P < 0.05 is regarded as significant. Table S5. Wilcoxon Rank test identified 266 microRNAs with significantly higher abundance in TIF relatively to NIF (FDR < 0.01). Table S6. 61 microRNAs were identified using the criteria: Up in TIF vs NIF (FDR < 0.01) and expressed in more than 75% of serum samples. Table S7. The difference in abundance of the 61 candidate microRNAs were tested using student's t‐test and 52 microRNAs showed significantly higher abundance in tumor mass vs TIF. Table S8. MicroRNA profiling in serum of Chinese breast cancer patients. Table S9. Out of the 457 microRNA in TIF, the presence of TILs and tumor percentage contributed significantly to the variation of 179 microRNAs (FDR < 0.05). Table S10. Pathway analyses were performed for microRNAs significantly correlated with subgroups of TILs and adipocytes. Table S11. Kruskal‐Wallis Anova test was performed to identify microRNAs with differential distribution between the subgroups  Click here for additional data file
Genes (6): ERBB2, PTPRC, CD8A, KRT19, CD4, CD68
